Paper: PMC7034863
Gene lists read by software from the paper's tables and supplementary files (Rummagene). Names were converted to human gene symbols, whatever the organism studied; row order is not kept.

Column: pone.0225267.s002.xlsx-deseq2_kallisto_TypeIIDiabetic-Unnamed_1
Caption: **S1 Table**  (XLSX)  Click here for additional data file
Genes (133): C2CD3 MAU2 SOWAHC RPL37A MX2 KLLN EPB41 REV1 UBQLN1 STX7 TIPIN B3GALNT2 SIAE DHX37 CAMK4 TAF1D ZSCAN20 WSB1 LRP1 ATXN3 ARID3A LRRC47 TTLL10 ZNF382 SRSF10 NFKBIZ CAV2 SDHA PRDM11 MARVELD1 DAPK2 SIX4 TRIM73 ZNF106 PAG1 LAMB1 ZPR1 UPK1B SHPRH PLIN4 VPS13B RC3H2 MT-CYB PRR11 ADGRL1 CARS2 DCTN1 RESF1 NOTCH3 SLC11A2 KAT6B TUBB1 ITGAV ORC4 NSRP1 TPD52L3 ATN1 IFT122 TMEM167B HIPK2 DNMT1 ANP32A MFN1 THUMPD1 ZNF415 EXTL3 STRN VWF ATAD2B MYH13 CAPN11 EEF1D PRKD3 PTPRM ACTB ANKRD13A ZNF506 IL36R SOD2 PHF21A NGRN HIP1R PLLP ZNF224 IDE MYO1F TMF1 KNL1 TSPAN9 TPM3 RPSA KCNMA1 CEMIP SLC16A12 MAST4 TBC1D8B BCAR1 SH3BP5 ABHD16A PILRB AKAP7 MACROH2A1 NKX2-1 ITGA3 PLCH1 SH3BP2 ITGA9 PDP2 SLX4 RFX5 HEBP2 HNRNPR BRAT1 ECE1 PATJ SPPL2A PREPL MAP4 SNTB2 ZNF148 SPIDR ATP9B STKLD1 MDM4 CALM2 HDAC4 TRAF3IP2 RYR3 GDPGP1 XIAP MPST GULP1 IL17RA
